Gene lists read by software from the paper's tables and supplementary files (Rummagene). Names were converted to human gene symbols, whatever the organism studied; row order is not kept.

Genes (13): GATA4, NHP2, ACTN2, GAR1, ATF4, DKC1, MYH7, TNNT2, NOP10, COIL, WRAP53, EPAS1, NKX2-5
Column: v319.xml-Table_1-Gene

Paper: PMC10964393
